Gene lists read by software from the paper's tables and supplementary files (Rummagene). Names were converted to human gene symbols, whatever the organism studied; row order is not kept.

Genes (6): HTRA2 LRRK2 PARK7 PINK1 PRKN SNCA
Column: gbb0007-0129.nxml--PD_locus
Caption: or based on a plausible biological function related to disease pathogenesis (functional candidate genes). **Table 1**  Nuclear genes linked to autosomal inherited PD with mitochondrial involvementSNCAparkinPINK1DJ-1LRRK2HTRA2

Genes (5): HTRA2 LRRK2 PARK7 PINK1 SNCA
Column: gbb0007-0129.nxml--Gene

Paper: PMC2268956
